Paper: PMC6250721 (part 1 of 3)
Source: Rummagene, which extracts columns of genes from supplementary tables. Genes are given as human symbols even where the study used another organism, and not in the table's order.

Column: 41467_2018_7261_MOESM6_ESM.xlsx-TOP_diff_genes-GENEID
Caption: of drug-resistant states, we performed scRNA-seq on primary, metastatic, drug-resistant and drug-holiday models (Fig. **2**)  Supplementary Data 2
Genes (362): ABITRAM ACAT1 ACAT2 ACKR3 ACOT9 ACTB ADNP ADORA2B AFMID AGO1 AHNAK AKR1A1 AKR1B1 ANKRD10 APOL2 ARGLU1 ARHGDIB ARPC1A ARRDC3 ASNS ASS1 ATG3 ATP5F1A ATP5PO AURKA AURKB AXL B4GALT1 BIRC5 BLCAP BLOC1S3 BLVRA BNIP3 BOD1L1 BOLA3 BROX CA2 CACUL1 CAMK2D CARMIL1 CASP2 CAV1 CCNB1 CCNB2 CCND2 CCNL1 CCT6A CD47 CD9 CDA CDCA3 CDH1 CDK1 CDKN3 CENPW CFL2 CHCHD2 CHP1 CKB CMSS1 CNBP CNN3 CNOT9 COLGALT1 COQ3 COX17 COX6A1 CPNE8 CRABP2 CRYZ CSRP2 CSTA CSTB CTBP1 CTNNAL1 CTNNB1 CTSH CTTN CXCL1 CYB5A CYSTM1 DDIT3 DHRS3 DHRS7 DHX36 DKK1 DPH6 DSC2 DSC3 DSG3 DTX3L ECE2 EGFR EIF1AD EIF2S3 EIF4A2 EMG1 EMP3 ERO1A ETNK1 EXOSC5 EXOSC6 F3 FABP5 FAM162A FAM171B FANCD2 FDFT1 FGFBP1 FIBP FKBP1A FKBP9 FNIP1 FRMD8 FST FTL FXYD3 GAREM1 GEMIN6 GGCT GINS2 GLA GLO1 GLTP GMNN GOLIM4 GPN1 GPR87 GPX2 GSTK1 GSTO2 GSTP1 GUCD1 GYG1 HERC4 HERPUD2 HES1 HLA-B HNRNPH1 HTATIP2 IDH1 IFI27 IFI44 IFI44L IFI6 IFIT1 IFIT3 IFITM1 IFITM2 IL18 IL1A IL6 IMP4 INHBA INTS13 ISG15 IST1 ITGA6 ITGB8 KDELR3 KLK8 KMT2C KMT2E KNSTRN KPNA2 KRT14 KRT15 KRT18 KRT5 KRT6A KRT6B KRT8 LAMB3 LAMTOR2 LAMTOR4 LCN2 LDHB LITAF LUC7L3 LY6D MAD2L1 MAL2 MBOAT1 MDK MELK MIDEAS MOB1B MOB3A MRPL16 MRPS22 MRPS33 MSMO1 MT2A MTHFD2 MX1 MYL12A MYL12B NDC1 NDC80 NDUFB2 NELFCD NFKBIA NNMT NRIP3 NUDT15 NUDT19 NUSAP1 OAS1 OSTC PAAF1 PAFAH1B2 PAK1IP1 PAN3 PARD6B PARP9 PBK PCNA PDGFC PDK1 PIGC PLK2 PLP2 PNISR POLR1C POLR1D POLR2G POLR3K PPFIA1 PPIG PPIL1 PPP1CB PPP1R14C PPP3CA PPP4R2 PPP6R3 PRDX4 PRIM1 PRRC2C PRXL2A PRXL2C PSMB9 PSMC2 PSMD6 PSPH PTEN PTGFRN PTGR1 PTHLH PTRH2 RAB38 RAB7A RAP2C RBBP7 RBM25 RBM39 RBP1 REEP3 RFC3 RHNO1 RIN2 RPL13A RPL9 RPLP0 RPS11 RPS4Y1 RPS5 RRM2 RUVBL1 S100A14 SAA1 SAR1A SC5D SDC4 SEC61G SELENOM SEMA3A SERPINB13 SERPINB5 SIVA1 SKIL SLC25A37 SLC35F2 SLC38A2 SLC3A2 SLC48A1 SMIM14 SMIM15 SMS SNAPC5 SNX6 SOD1 SON SOX9 SPARC SPC24 SPCS3 SREK1 SRP54 SRSF11 SRSF6 SSBP1 STARD3NL STAT1 STAT2 STEAP1 STRN3 SUN1 TACSTD2 TALDO1 TAPBP TEX30 TFAP2C TGIF1 THAP5 THBS1 THOC2 THYN1 TIMM21 TIMMDC1 TIMP1 TINAGL1 TK1 TLK1 TMEM126B TMEM258 TMEM33 TMEM41B TMEM69 TMX2 TOB1 TOR1AIP2 TP53 TPX2 TRA2A TRIM26 TRIM59 TRMT112 TSPAN1 TSPYL1 TUBB6 UBE2C UBE2L6 UBE2T UBE2V2 UBXN1 UCHL1 UPP1 UQCC1 UQCC2 UTP6 VAMP5 VDAC3 VIM VMP1 VOPP1 VSNL1 WSB1 WTAP YAP1 ZC3H15 ZFAND2A ZWINT

Column: 41467_2018_7261_MOESM8_ESM.xlsx-Sheet1-BRIX1
Caption: We performed hierarchal clustering of scRNA-seq data based on “stemness related” genes (Supplementary Data **4**)  Supplementary Data 4
Genes (31): CD9 COMMD3 CRABP2 DIAPH2 DNMT3B FGF5 FOXD3 GABRB3 GAL GATA6 GBX2 GRB7 IFITM1 IFITM2 IGF2BP2 IL6ST LIFR LIN28A NANOG NOG NR5A2 NR6A1 NUMB PODXL POU5F1 PTEN REST SEMA3A SOX2 TERT TFCP2L1

Column: 41467_2018_7261_MOESM9_ESM.csv--gene
Caption: examine the chromatin status of mesenchymal genes in cisplatin-resistant and metastasis cells (Supplementary Data **5**)  Supplementary Data 5
Genes (287): ACSL5 ACTR5 ADAMTS6 AGPAT2 ALG1 ALKBH7 ALOXE3 ANTXR1 ANTXR2 AOX1 AP1M1 APBA3 APLF AREG ARFGAP1 ARHGAP27 ARRDC1 ARRDC2 ASAP2 ATL1 ATP9B AXIN1 B9D2 BCAR1 BCL11A BICC1 C1RL CAB39L CAMK4 CCDC92 CCND2 CCNO CD274 CD40 CDC34 CDT1 CES4A CHMP6 CHPT1 CHST12 CHST14 CHTF18 CMPK2 COL4A1 COL4A2 COL8A1 COQ8A CORO7 CPS1 CPSF1 CREBL2 CRELD1 CSK CTDP1 CTNS CTPS2 CTSZ CTU2 CXCL3 CYP27B1 DDX3Y DGAT1 DGCR6 DKK1 DLL1 DNAI4 DPP9 E4F1 EHMT2 EN2 EPHX4 EPSTI1 F2R FAM161B FAM171A1 FAM3A FAM8A1 FBXL6 FBXO15 FBXO31 FBXW5 FBXW9 FHL1 FHL3 FJX1 FSCN1 GADD45B GALNT6 GAS6 GFPT2 GKAP1 GMDS GOLGA8B GRB7 H2AC14 H2AC16 H2AC20 H3C10 H3C4 H4C4 HAGH HERC2 HPCAL1 HYAL3 ICAM1 IFT70A IGF2BP3 IKBKE IL6 IL7 IMPDH1 INF2 ING1 INPP5E INPP5K IRAK2 JOSD2 KATNB1 KDM4D KIF24 KIF3C KIF9 KIFC1 LIF LPCAT1 LRIG1 LRRC14 LRRC61 LRRIQ1 LSM14B LZTS2 MAMDC2 MAN1A1 MAP2K2 MBD3 MCOLN3 MCRIP2 MED9 MICB MON1A MORN1 MOXD1 MPG MPPE1 MRTFA MYLIP NCK2 NEK11 NFKBIE NGF NOC4L NOL7 NR1H2 NT5C NUAK1 OAF OBSL1 OCLN OGFR OSR2 PANK4 PARP3 PASK PDGFB PEX12 PEX16 PGBD4 PIK3R3 PLCB4 PLCXD2 PRAME PRDM1 PTDSS2 PXDN QPCT QTRT1 RAMP1 RBMS3 RELB RGS17 RGS19 RHBDF1 RILPL2 RIPOR1 RNF135 RNF182 ROR1 RPS4Y1 RPS6KA2 RPUSD1 RRAD RXRB S1PR3 SAMD4A SATB2 SCAND1 SDR16C5 SELENOO SFRP1 SGPP2 SH2D5 SHB SLC16A3 SLC22A4 SLC2A8 SLC31A2 SLC38A12 SLC39A13 SLC4A3 SLC75A1 SLCO4A1 SLIT2 SMG6 SMPD1 SMPD2 SMTN SNAPC2 SNX8 SPARC SPRY1 SPSB2 ST14 STK36 SYDE1 TBL3 TCAF2 TFCP2L1 THOP1 TIMP2 TMC4 TMEM115 TMEM120B TMEM161A TMEM44 TMEM74 TNF TP53INP2 TSC2 TSPAN19 TSSC4 TWF2 UBA7 UBE2J2 UBXN11 ULK1 UPF1 UTY VARS1 VIM VMAC VPS37B WDR18 WDR37 WDR83 WFDC3 ZBTB10 ZBTB48 ZC3H12C ZDHHC14 ZDHHC4 ZER1 ZFYVE27 ZMIZ2 ZMYND19 ZNF10 ZNF134 ZNF254 ZNF256 ZNF318 ZNF335 ZNF350 ZNF391 ZNF419 ZNF441 ZNF442 ZNF480 ZNF501 ZNF513 ZNF549 ZNF550 ZNF605 ZNF736 ZNF761 ZNF771 ZNF799 ZNF91 ZSCAN16

Column: 41467_2018_7261_MOESM7_ESM.xlsx-PCA_top_genes-PC1
Caption: differentiation while PC2 associated with epithelial-to-mesenchymal transition (EMT) (Supplementary Figure 6a-d and Supplementary Data **3**)  Supplementary Data 3
Genes (1889): AAMDC AAR2 AARS1 ABCA1 ABCC1 ABCC5 ABCF1 ABCG1 ABHD10 ABHD4 ABL2 ABT1 ACAD9 ACAT1 ACAT2 ACD ACKR3 ACO1 ACO2 ACOT2 ACOT7 ACOT8 ACOT9 ACSL1 ACSL5 ACTB ACTN1 ACTR10 ACTR3 ADA ADAM23 ADD3 ADGRF1 ADI1 ADM ADNP ADORA2B ADPRM ADRM1 ADSL ADSS1 ADTRP AEN AGA AGO1 AGO2 AGR2 AGTRAP AHNAK AHR AIMP2 AKAP12 AKR1B1 AKR1B10 AKR1C1 AKR1C2 AKR1C3 ALDH1B1 ALDH1L2 ALDH2 ALDH3A1 ALDH3B1 ALDH6A1 ALDH9A1 ALDOC ALG10 ALG11 ALG14 ALG5 ALKBH2 ALPK1 AMD1 AMOTL1 AMTN ANAPC5 ANKEF1 ANKLE2 ANKRD10 ANKRD18A ANKRD18B ANKRD29 ANLN ANTXR1 ANTXR2 ANXA10 ANXA8 ANXA8L1 AP5S1 APBB2 APEH APMAP APOO APPL1 APRT AQP3 ARAP2 ARFGAP3 ARFRP1 ARHGAP11A ARHGAP11B ARHGAP29 ARHGAP32 ARHGAP5 ARHGDIB ARHGEF10 ARHGEF28 ARHGEF39 ARID5B ARL13B ARL2BP ARL4C ARL4D ARL6 ARMCX3 ARMCX6 ASF1B ASNS ASPM ASS1 ASTE1 ATAD5 ATG10 ATG3 ATG7 ATL3 ATP10D ATP2B4 ATP2C1 ATP6V0B ATP6V1B2 ATP6V1H ATP7A ATXN3 AUNIP AURKA AURKB AUTS2 AVPI1 AXL B3GALNT1 B3GAT3 B3GNT3 BARD1 BARX2 BASP1 BAZ1A BBS4 BCAT1 BCKDHB BCL11B BCL6 BCS1L BDH2 BDKRB1 BHLHE41 BICC1 BIRC5 BLCAP BLM BLMH BLOC1S1 BLOC1S6 BLTP1 BLVRB BMAL2 BMP7 BMPR1B BNIP3 BPGM BRCA1 BRCA2 BRI3BP BTG2 BUB1 BUB1B BUD13 BYSL C1GALT1 C1S C3 CA12 CA2 CABYR CACYBP CALML3 CAMK2D CAP2 CARS2 CBR1 CC2D2A CCDC12 CCDC167 CCDC18 CCDC34 CCDC77 CCDC88B CCL26 CCN1 CCN2 CCN6 CCNA2 CCNB1 CCNB2 CCND2 CCND3 CCNDBP1 CCNF CCNH CCS CCT6A CD276 CD40 CD47 CD74 CD83 CD99 CDA CDC123 CDC20 CDC25B CDC25C CDC45 CDC6 CDCA3 CDCA4 CDCA5 CDCA7 CDCA7L CDCA8 CDCP1 CDH13 CDK1 CDK2 CDK4 CDK5RAP1 CDKN1C CDKN2A CDKN2B CDKN3 CDR2L CEBPD CELSR1 CELSR2 CENPF CENPH CENPI CENPK CENPL CENPM CENPN CENPQ CENPW CEP170 CEP290 CEP55 CEP78 CEP97 CERS2 CERS3 CFH CFL2 CHAF1A CHCHD4 CHCHD6 CHEK1 CHORDC1 CHPT1 CIB1 CIP2A CKAP2 CKAP2L CKB CKMT1B CKS1B CKS2 CLCA2 CLCN3 CLDN1 CLDN4 CLEC2B CLIC1 CLIP4 CLK1 CLSPN CLTA CLU CMAS CMBL CMC1 CMKLR2 CMSS1 CMTM7 CNBP CNDP2 CNN2 CNN3 CNOT10 CNOT4 CNPY3 CNTN1 COL1A1 COL4A1 COL4A2 COL4A6 COMMD4 COMMD5 COMMD6 COPG1 COPRS COPS3 COPS7A COQ3 COQ4 COX17 COX6B2 CPA4 CPAP CPE CPEB2 CPM CPNE1 CPNE8 CPOX CPSF7 CPT1A CPT1C CPVL CRABP2 CREB3 CREBZF CREG2 CRIP2 CRISPLD2 CRKL CRLF3 CRNKL1 CROT CSE1L CSF2 CSTF1 CSTF2 CTBP1 CTH CTHRC1 CTNNAL1 CTNNB1 CTNNBL1 CTPS1 CTSD CTSH CTSL CTSS CTSV CTTN CUL2 CUTA CUX1 CXCL1 CXCL14 CXCL16 CXXC5 CYB561D2 CYB5A CYB5D1 CYB5R2 CYBRD1 CYFIP1 CYP1B1 CYP2R1 CYP2S1 CYP4F11 CYP4F3 CYSTM1 DARS2 DAXX DBNL DCBLD1 DCLRE1C DCPS DCTN3 DCTPP1 DCXR DDB1 DDIT3 DDRGK1 DDT DDX39A DDX3Y DDX4 DDX43 DDX55 DDX56 DDX60 DDX60L DEDD DEGS1 DEK DENND10 DENND1A DENND2C DEPDC1 DEPDC1B DESI2 DGKE DGKI DHCR7 DHRS1 DHRS7 DHRS7B DHRS9 DHX16 DHX35 DIAPH2 DIAPH3 DIMT1 DIO2 DIS3 DKC1 DKK1 DLGAP5 DLX2 DLX3 DMAC1 DMAC2L DMKN DNA2 DNAJA1 DNAJB14 DNAJB4 DNAJC17 DNAJC24 DNAJC9 DNM1L DNTTIP1 DPAGT1 DPCD DPF2 DPH6 DPP3 DRG2 DSC2 DSC3 DSG3 DSN1 DST DTD1 DTL DTWD1 DTX4 DTYMK DUSP12 DUSP22 DUSP23 DUT DYNC1LI1 DYNC2I2 DYRK4 E2F3 EBNA1BP2 ECM1 EDEM1 EDEM2 EDIL3 EEF1AKMT1 EEF1E1 EFHD2 EGFR EHD2 EHD4 EI24 EID1 EIF2AK4 EIF2B1 EIF2B3 EIF2D EIF3B EIF3CL EIF3G EIF3J EIF5A ELAPOR2 ELAVL2 ELK3 ELMOD2 ELOVL4 ELOVL5 ELP5 ELP6 EMC3 EMC4 EMC7 EMC9 EMG1 ENTPD6 EOGT EPB41L1 EPB41L2 EPG5 EPHA4 EPPK1 EPSTI1 ERAP2 ERBB3 ERC1 ERCC6L EREG ERGIC2 ERMARD ERO1A ERP29 ERVMER34-1 ESCO2 ESD ESR1 ETHE1 ETS1 ETS2 ETV4 ETV5 ETV6 EXO1 EXO5 EXOC6B EXOSC10 EXOSC2 EXOSC3 EXOSC5 FAAH2 FABP4 FABP5 FADS1 FAM107B FAM111A FAM114A1 FAM162A FAM171B FAM177A1 FAM219B FAM25C FAM3C FANCB FANCD2 FANCG FANCI FANCM FAR2 FARP1 FARSA FARSB FAS FASTKD3 FASTKD4 FASTKD5 FAT1 FAT2 FBLN1 FBXL5 FBXO2 FBXO21 FBXO32 FBXO5 FBXO9 FBXW7 FDFT1 FEN1 FEZ1 FGFBP1 FGFR3 FGGY FH FHAD1 FHL1 FHL2 FIGNL1 FITM2 FKBP1A FLAD1 FLII FLOT2 FN1 FOCAD FOSL1 FOXM1 FOXN2 FOXP1 FOXQ1 FOXRED2 FRMD8 FRYL FSD1L FST FSTL1 FTL FUT8 FXN FXYD3 FYB1 GAA GABPB1 GABRE GADD45A GAL3ST4 GALE GALK2 GALNT12 GALNT6 GALNT7 GAMT GAN GANAB GAPDH GAREM1 GASK1B GAST GATAD1 GBP1 GBP6 GCAT GCLC GCNT1 GDI2 GEMIN5 GEMIN6 GET1 GGCT GGH GGPS1 GINS1 GINS2 GINS3 GIPC2 GJA1 GJB2 GJB6 GJC1 GLA GLO1 GLRX GLT8D1 GLUL GM2A GMNN GNA12 GNG11 GNG5 GNGT1 GNPDA2 GNPNAT1 GOLIM4 GOSR1 GPALPP1 GPATCH4 GPC1 GPNMB GPR157 GPR176 GPR180 GPR22 GPR27 GPX1 GPX2 GRHL1 GSDME GSK3B GSKIP GSR GSS GSTA4 GSTK1 GSTM3 GSTO1 GSTO2 GSTP1 GSTZ1 GTF2E1 GTF2F2 GTF2I GTF3C4 GTPBP4 GTPBP8 GTSE1 GTSF1 GUF1 GUSB GXYLT2 GYG1 H3-5 H3C2 H3C8 H4C3 H4C5 HACL1 HARS1 HAS2 HAT1 HAUS2 HAUS6 HAUS8 HBEGF HBP1 HCAR2 HCCS HCFC1R1 HDAC9 HEBP1 HEBP2 HENMT1 HEPHL1 HERC6 HES1 HIPK2 HJURP HLA-C HLA-DQB1 HLA-DRB1 HMBS HMCES HMGA2 HMGB2 HMGCS1 HMGN4 HMGN5 HMMR HMOX2 HOMER2 HOOK1 HOXB7 HPRT1 HPSE HSCB HSD17B10 HSD17B11 HSP90AB1 HSPA14 HSPA1A HSPA2 HSPA4L HSPA8 HSPB1 HSPB8 HSPBAP1 HTRA1 HUS1 HYLS1 ICAM1 ID2 IDH1 IDH3G IFI44L IFIT1 IFITM1 IFITM2 IFRD2 IFT52 IFT57 IFT74 IGF2BP3 IGFBP3 IGFBP4 IGFBP6 IGFBP7 IKBIP IKBKE IL13RA2 IL18 IL1A IL1B IL1RN IL20RB IL24 IL32 IL33R IL6ST IL7R ILF2 IMP4 IMPDH2 INHBA INSIG1 INTS13 IQANK1 IQCB1 IQGAP3 ISCA2 ISG15 ISY1 ITCH ITFG2 ITGA2 ITGA5 ITGB1BP1 ITGB3BP ITGB5 ITPA ITSN1 IVD JAG1 JAGN1 JAZF1 JKAMP JUND KATNBL1 KBTBD2 KCNJ2 KCTD6 KDELR3 KDM1A KDM2A KIAA0586 KIAA0930 KIAA1217 KIF11 KIF14 KIF15 KIF18A KIF18B KIF20A KIF20B KIF22 KIF23 KIF2C KIF3B KIF4A KIFAP3 KITLG KLF3 KLF5 KLF6 KLHL2 KLHL42 KLK10 KLK11 KLK5 KLK6 KLK7 KLK8 KMT2A KMT2E KNL1 KNSTRN KNTC1 KPNA1 KPNA2 KPNA3 KRCC1 KRT13 KRT14 KRT15 KRT16 KRT17 KRT18 KRT5 KRT6A KRT6B KRT6C KRT7 KRT8 KRTCAP3 KYNU L3HYPDH L3MBTL3 LACTB2 LAMB1 LAMB3 LANCL2 LCN2 LCOR LCP1 LDAF1 LDHA LDHB LEMD1 LEO1 LETM2 LGALS7B LIAS LIPA LIPH LIX1L LNPK LOXL4 LPCAT2 LPIN2 LRATD1 LRBA LRCH1 LRIF1 LRP11 LRR1 LRRC1 LRRC28 LRRC58 LRRC59 LRRIQ1 LSM10 LSM2 LSM3 LSM7 LTA4H LTB4R LTBR LTO1 LURAP1L LY6D LYPD3 LYPLA2 LYRM4 LZTFL1 M6PR MACC1 MAD2L1 MAD2L1BP MAF MAGOH MAL2 MALSU1 MANBA MANF MANSC1 MAP2 MAP2K3 MAP3K5 MAPK10 MAPK13 MAPRE1 MARK3 MASTL MAT2A MATN2 MB21D2 MBD4 MBOAT2 MCAM MCM10 MCM2 MCM4 MCM7 MCM8 MCMDC2 MCOLN3 MDC1 MDK ME1 MEA1 MEAK7 MED21 MED27 MED4 MED8 MEF2A MELK MELTF MEST MFAP1 MFSD1 MGME1 MGMT MICB MIMS1 MIMS2 MIS12 MIS18BP1 MKI67 MLF2 MLH1 MLLT11 MMD MMP1 MMP13 MMP2 MMP28 MMS22L MNAT1 MND1 MOB3A MOB3B MOCS3 MOK MORC4 MORN2 MORN4 MPC1 MPC2 MPDZ MPHOSPH9 MPLKIP MPP1 MPP7 MRC2 MRE11 MRGBP MRM2 MRM3 MROH1 MRPL14 MRPL15 MRPL2 MRPL24 MRPL3 MRPL32 MRPL37 MRPL49 MRPL51 MRPL58 MRPL9 MRPS12 MRPS18A MRPS18B MRPS2 MRPS25 MRPS26 MRPS27 MRPS35 MRPS9 MRRF MRS2 MRTO4 MSANTD3 MSC MSH3 MSMO1 MT1A MT1F MT1M MT2A MTAP MTCH1 MTCL2 MTFR2 MTHFD2 MTLN MTMR2 MUL1 MX2 MXRA7 MYBL2 MYL12A MYL12B MZT2A NAA20 NAA50 NABP2 NADSYN1 NAE1 NANP NARF NAV1 NAV3 NCALD NCAPD2 NCAPD3 NCAPG NCAPH NCKAP5 NCOA5 NDC1 NDC80 NDUFAB1 NDUFAF1 NDUFAF5 NDUFB11 NDUFB4 NDUFS7 NDUFV2 NECTIN3 NECTIN4 NEDD4 NEDD4L NEFL NEFM NEK11 NEK2 NEK6 NELFCD NELFE NEMP2 NFE2L2 NFE2L3 NFKBIA NFX1 NHERF1 NHP2 NHSL3 NIBAN1 NID1 NIF3L1 NIPAL1 NIPSNAP1 NIPSNAP2 NIT2 NLRP1 NMB NME1 NME7 NMNAT1 NMT2 NMU NNMT NOP10 NOP16 NOP2 NOP56 NOTCH3 NPIPB5 NPL NPNT NREP NRG4 NRIP3 NRM NSG1 NSRP1 NT5DC2 NT5E NTMT1 NTN4 NUDC NUDT1 NUDT12 NUDT15 NUDT2 NUDT4 NUDT5 NUF2 NUFIP1 NUP107 NUP153 NUP42 NUP62CL NUP88 NUP93 NUSAP1 NXT1 OAS1 ODF2 OGN OIP5 OLFML2A OLR1 OPTN ORAI1 ORC1 ORC6 OSBP OSBPL2 OTUD1 OXSM OXTR P4HA1 PAAF1 PAK1 PAK1IP1 PALLD PALMD PALS1 PANK2 PANX1 PAPSS1 PAQR7 PARP8 PARPBP PARVB PATL1 PAX8 PAXBP1 PBK PCCB PCDH7 PCK2 PCLAF PCMT1 PCNA PCNP PCNX4 PCSK5 PDCD5 PDE12 PDE4DIP PDHB PDIA3 PDIA5 PDK1 PDLIM5 PDXK PDZD8 PEA15 PEG10 PER3 PEX11B PEX13 PFDN2 PFKP PFN1 PGAP4 PGM1 PGM2L1 PHB2 PHF11 PHF19 PHF21A PHGDH PIGA PIGB PIGC PIGT PIK3C2B PIK3C2G PIK3R4 PIR PKIG PKP1 PLA2R1 PLAAT3 PLAAT4 PLAC1 PLAC8 PLAUR PLBD1 PLCB3 PLCD3 PLCXD2 PLD3 PLEK2 PLEKHA1 PLEKHA4 PLEKHH2 PLIN3 PLK1 PLK2 PLOD2 PLP2 PLS1 PLTP PMEPA1 PMF1 PMPCA PNLIPRP3 PNN PNP PNPLA8 POC1A POC5 POFUT1 POGLUT1 POLD2 POLE2 POLE3 POLQ POLR1C POLR1E POLR1F POLR1H POLR2G POLR2J3 POLR2M POLR3C POLR3F POLR3GL POLR3K PON3 PPARA PPFIA1 PPIB PPIC PPIF PPIH PPIL1 PPL PPP1R18 PPP1R21 PPP2R1B PPP2R3C PPP4R1 PPP4R2 PPTC7 PQBP1 PRAME PRC1 PRDM4 PRDX4 PRDX5 PREP PRIM1 PRKAR2A PROM2 PROSER2 PRPF3 PRPS1 PRR11 PRR4 PRRG4 PRSS21 PRSS23 PRSS3 PRTFDC1 PRXL2A PRXL2C PSAT1 PSCA PSD4 PSEN2 PSIP1 PSMA6 PSMB10 PSMB8 PSMB9 PSMC4 PSMD6 PSMF1 PSMG4 PSPH PTEN PTGES3 PTGFRN PTGR2 PTGS1 PTPN1 PTPN13 PTPRG PTPRS PTPRZ1 PTRH2 PTRHD1 PTTG1 PUF60 PUM3 PUS3 PVR PXDN PYCR1 QTRT2 RAB12 RAB18 RAB25 RAB27A RAB27B RAB30 RAB31 RAB33B RAB38 RAB5A RAB6A RAB7A RAB8A RABEPK RABL3 RAC2 RACGAP1 RAD18 RAD51 RAD51AP1 RAD54L RAET1G RAI14 RALY RAN RAPGEF2 RAPGEFL1 RARG RB1 RBBP7 RBFOX2 RBL1 RBMS3 RBP1 RBX1 RCAN1 RCL1 RCOR1 RDH10 RDH11 RECQL REEP3 REL RFC2 RFC3 RFC4 RFLNB RFT1 RGS10 RHNO1 RHOB RHOBTB3 RHOG RIMKLB RIOK1 RIOK2 RIOX2 RMDN3 RMI2 RNASE7 RNASEH2A RNASEH2B RNASEH2C RNF10 RNF114 RNF128 RNF141 RNF168 RNF26 RNF34 ROBO1 RPGR RPL18A RPL24 RPL39L RPN1 RPP25 RPP25L RPP40 RPS17 RPS4Y1 RPS6KA5 RPSA2 RPUSD4 RRAGA RRAS RRM1 RRM2 RRP36 RRP9 RTN3 RUVBL1 RWDD2B RWDD4 RYR2 S100A14 S100A4 S100A9 SAA1 SAA2 SAAL1 SACK1A SACK1B SACK1C SACK1D SACK1F SAMD9 SAMD9L SAMHD1 SAV1 SAYSD1 SCAMP3 SCD SCD5 SCEL SCML1 SDC1 SDHAF3 SDR16C5 SEC11C SEC22A SEC22C SEC23B SEC61A1 SEC61G SEH1L SEL1L3 SELENOM SELENOW SEMA3A SEMA3C SEMA4D SEMA5A SENP7 SEPHS1 SERPINA1 SERPINB13 SERPINB2 SERPINB7 SESN3 SETD9 SFRP1 SFT2D1 SGCE SGO1 SGO2 SH3YL1 SHANK2 SHCBP1 SHQ1 SIAH1 SIGMAR1 SIMC1 SINHCAF SIRAL2 SIVA1 SKA1 SKA3 SKP2 SLAIN2 SLC11A2 SLC15A4 SLC16A3 SLC16A5 SLC18A2 SLC1A4 SLC22A1 SLC25A11 SLC25A17 SLC25A19 SLC25A26 SLC25A37 SLC25A46 SLC25A6 SLC29A1 SLC2A11 SLC30A9 SLC35B2 SLC38A2 SLC39A10 SLC39A11 SLC39A8 SLC41A3 SLC47A2 SLC49A4 SLC52A1 SLC68A1 SLC7A11 SLC7A8 SLCO3A1 SLCO4A1 SLF1 SLFN13 SLFN5 SLIT2 SMAGP SMARCA2 SMARCAD1 SMC1B SMC2 SMCHD1 SMIM12 SMIM14 SMIM15 SMN2 SMS SMYD2 SNAP23 SNAPIN SNCG SND1 SNRNP25 SNRNP40 SNRPB SNUPN SNX10 SNX17 SNX2 SNX24 SNX3 SNX4 SNX5 SNX6 SNX7 SNX8 SORL1 SORT1 SOWAHC SPAG16 SPAG5 SPARC SPC24 SPC25 SPCS3 SPDL1 SPECC1 SPINK5 SPOCK1 SPPL2A SPRR1A SPRR1B SPRYD7 SQOR SREBF1 SREBF2 SRP54 SRPK1 SRPK2 ST3GAL6 ST6GALNAC2 ST6GALNAC5 ST7 STAC STAM STAP2 STARD3NL STARD4 STARD5 STAT2 STAU1 STEAP1B STIL STMN1 STOM STOML2 STPG1 STRAP STT3A STX3 STX5 STX8 STXBP1 STYXL1 SUCLA2 SULT1E1 SUMF2 SUN1 SUPT3H SURF2 SURF4 SUV39H2 SYCP2 SYS1 SYTL2 SYTL3 TACSTD2 TAF11 TAF1B TAF9B TASOR TASP1 TBC1D23 TBCC TBCK TBPL1 TBX18 TCAF1 TCF12 TCF19 TCF7L2 TCOF1 TCP1 TCP11L1 TCTN2 TDP1 TEFM TENM3 TET2 TEX264 TEX30 TEX9 TFAM TFG TGFA TGFBR2 TGIF1 TGIF2 TGM2 THBD THBS1 THOC1 THOC7 TIA1 TICRR TIMM10 TIMM13 TIMM17B TIMM21 TIMM22 TIMM8A TIMM9 TIMMDC1 TIMP2 TIMP3 TINCR TJP2 TK1 TKT TMBIM1 TMED2 TMEM107 TMEM11 TMEM128 TMEM134 TMEM135 TMEM14A TMEM154 TMEM171 TMEM177 TMEM216 TMEM222 TMEM234 TMEM255A TMEM258 TMEM260 TMEM39A TMEM40 TMEM41B TMEM45A TMEM69 TMEM80 TMEM9 TMEM97 TMPRSS11D TMPRSS11E TMPRSS4 TMX1 TMX4 TNC TNF TNFAIP3 TNFAIP8 TNFRSF10A TNFRSF11B TNFRSF12A TNFSF10 TNIP1 TNIP3 TNNT1 TOB1 TOE1 TOMM34 TOMM5 TOMM70 TOP2A TOP2B TOPBP1 TOR1A TOR4A TP53 TP53BP1 TPD52 TPD52L1 TPD52L2 TPI1 TPM1 TPM2 TPPP3 TPRA1 TPX2 TRAFD1 TRAIP TRAPPC11 TRAPPC13 TRAPPC6A TRAPPC8 TRIM26 TRIM27 TRIM29 TRIM37 TRIM59 TRIP13 TRMT10C TRMT112 TRMT6 TRNAU1AP TROAP TRPC4AP TRPM7 TRPT1 TSC22D1 TSC22D3 TSEN2 TSFM TSLIG3B TSPAN1 TSPAN13 TSPAN7 TSTD1 TTC22 TTC3 TTC39C TTC9C TTF1 TTF2 TTI1 TTI2 TTK TUBB TUBB4B TUBB6 TUBG2 TUBGCP4 TUBGCP5 TULP3 TXLNG TXNIP TXNL4A TYMS TYW2 U2AF1L4 UBA3 UBASH3B UBE2C UBE2H UBE2Q2 UBE2R2 UBE2T UBE3B UBR2 UBR7 UCHL1 UCHL3 UCHL5 UCK2 UCKL1 UGDH UHRF2 ULBP2 UMPS UNC5B UPP1 UQCC1 UQCC5 UQCRB UQCRC1 URGCP UROD USP1 USP14 USP18 USP53 USP9Y UTP14A UTP15 UTP6 UTY VAMP5 VAT1 VAV3 VCP VIM VIPAS39 VKORC1 VOPP1 VPS72 VRK1 VSNL1 WASHC4 WBP11 WDHD1 WDR36 WDR46 WDR5 WDR72 WDR76 WDR77 WIPF1 WRAP53 XBP1 XRCC4 XRN2 XTBD1 YAE1 YARS2 YEATS4 YES1 YIPF3 ZBED2 ZBTB3 ZCCHC9 ZDHHC12 ZDHHC4 ZFAND2A ZFP36L2 ZFP90 ZIC2 ZKSCAN1 ZMIZ1 ZMYND8 ZNF106 ZNF124 ZNF140 ZNF148 ZNF165 ZNF185 ZNF217 ZNF318 ZNF350 ZNF354A ZNF431 ZNF518A ZNF518B ZNF550 ZNF600 ZNF622 ZNF675 ZNF713 ZNF714 ZNF721 ZNF75A ZNF761 ZNF770 ZNF875 ZNF91 ZSCAN31 ZW10 ZWINT

Column: 41467_2018_7261_MOESM7_ESM.xlsx-PCA_top_genes-PC2
Caption: differentiation while PC2 associated with epithelial-to-mesenchymal transition (EMT) (Supplementary Figure 6a-d and Supplementary Data **3**)  Supplementary Data 3
Genes (1887): AAMDC AASS ABCA1 ABCA5 ABCB7 ABCF2 ABHD10 ABHD17C ABITRAM ABL2 ABLIM1 ABRACL ACADM ACAT2 ACKR3 ACP1 ACTL6A ADAM12 ADAM19 ADAMTS12 ADAMTS6 ADAT2 ADGRF1 ADNP ADORA2B ADSL AFF4 AFMID AGK AGO4 AGPAT5 AGR2 AHCY AIG1 AJAP1 AJUBA AK2 AK4 AKAP12 AKAP13 AKR1A1 AKR1B10 AKR1C1 AKR1C2 AKTIP ALDH16A1 ALDH1A3 ALDH1L2 ALDH3A1 ALDH3A2 ALDH6A1 ALDH7A1 ALDOC ALG6 ALYREF AMD1 AMFR AMMECR1 AMOTL1 ANAPC10 ANAPC13 ANAPC4 ANGPTL4 ANK1 ANKEF1 ANKRD1 ANKRD10 ANKRD18B ANKRD22 ANKRD40 ANKUB1 ANLN ANO1 ANP32E ANTXR1 ANXA3 ANXA4 ANXA8L1 AP1M2 AP1S2 AP1S3 AP3M2 AP5M1 APEH APEX1 APOBEC3B APOBEC3G APOL2 APOL6 APOO ARG2 ARGLU1 ARHGAP1 ARHGAP29 ARHGDIB ARHGEF28 ARHGEF39 ARID2 ARL2 ARL5A ARL6IP1 ARMC10 ARMC9 ARMCX3 ARNT ARPC1A ARPC4 ARRDC3 ARSB ARV1 ASH2L ASNS ASS1 ATF2 ATG4C ATOSA ATP11C ATP1B1 ATP2B1 ATP5F1A ATP5MF ATP5PB ATP5PO ATP6AP2 ATP6V0D1 ATP6V1B2 ATP6V1H ATP8B3 ATPAF1 ATXN1 AURKA AURKB AUTS2 AXL B2M B3GAT3 B4GALT1 B4GALT4 BABAM2 BAD BARX2 BCKDHB BCL10 BCL11A BCS1L BDKRB2 BDNF BET1 BICC1 BICD2 BIRC2 BIRC3 BIRC5 BLCAP BLOC1S3 BMAL2 BNC2 BNIP2 BNIP3 BORA BRCA1 BRCC3 BRD3 BRD4 BRI3BP BRMS1L BROX BST2 BTAF1 BTBD10 BTG1 BTN3A1 BTN3A2 BUB1 BUD31 BZW2 C1GALT1C1 C1QBP C1R C1S C3 CA2 CACUL1 CADM1 CALB1 CALCOCO1 CALCOCO2 CALML3 CALML5 CAPG CARD16 CARMIL1 CAV1 CAV2 CBFA2T2 CBX6 CC2D2A CCDC117 CCDC25 CCDC51 CCDC57 CCDC71L CCDC82 CCL2 CCN1 CCN2 CCNA1 CCNA2 CCNB1 CCNB1IP1 CCNB2 CCND1 CCND2 CCNL2 CD40 CD44 CD47 CD74 CD9 CD99 CDA CDC14A CDC20 CDC42EP2 CDC42SE1 CDC42SE2 CDC45 CDC50B CDC6 CDC7 CDCA3 CDCA5 CDCA7 CDCA7L CDCA8 CDH1 CDH13 CDH2 CDH3 CDK1 CDK6 CDK8 CDKAL1 CDKL1 CDKN3 CDR2 CDS1 CDS2 CEBPB CEMIP2 CENPN CENPW CEP126 CEP20 CEP41 CEP55 CERS3 CERS5 CFAP251 CFH CFI CFLAR CHAC2 CHCHD4 CHD1 CHEK1 CHEK2 CHIC2 CHN1 CHP1 CHSY1 CIAPIN1 CIBAR1 CINP CITED2 CKAP2L CKB CKS1B CKS2 CLCA2 CLDN1 CLDN7 CLEC2B CLINT1 CLNS1A CLP1 CLXN CMSS1 CMTM3 CNBP CNEP1R1 CNIH1 CNN3 CNOT9 CNP CNTN1 CNTRL COASY COBLL1 COG5 COL12A1 COL17A1 COL1A1 COL5A1 COL6A1 COL8A1 COLGALT1 COMMD6 COPE COPS7A COQ3 COQ5 CORO2A COX6B2 COX7A1 CPA4 CPEB2 CPEB4 CPNE8 CPQ CPSF3 CPVL CRABP2 CREB5 CREBRF CREM CRIM1 CRIP2 CRISPLD2 CROT CRYZ CSAD CSF2 CSGALNACT2 CSNK1E CSRP2 CSTA CSTF1 CSTF2 CTBP1 CTDSPL CTNNAL1 CTNNB1 CTPS1 CTSA CTSH CTSV CTTN CUEDC2 CUTC CXCL1 CXCL2 CXCL3 CYB561A3 CYB5A CYB5R3 CYBRD1 CYCS CYLD CYP24A1 CYP2S1 CYP4F11 CYRIB CYSTM1 CYTH1 DAB2 DAP DAPP1 DARS1 DARS2 DBF4 DBI DCAF13 DCLRE1C DCPS DCTN6 DCTPP1 DCUN1D4 DDAH1 DDB2 DDHD2 DDI2 DDOST DDR1 DDRGK1 DDX31 DDX59 DDX60 DDX60L DECR1 DEDD DEGS1 DENND2D DENND4C DENND5A DENND5B DEPDC1 DEPDC1B DERA DESI2 DGCR6 DGCR6L DGCR8 DGKA DGKI DHCR24 DHCR7 DHRS3 DHRS7B DHX15 DIAPH2 DIO2 DIPK1A DKC1 DKK3 DLC1 DLD DLGAP4 DLGAP5 DMAC2 DMAC2L DNAJC1 DNAJC16 DNAJC3 DNER DNMT3A DOCK5 DPAGT1 DPF3 DPH2 DPH5 DPH6 DPM3 DPYSL2 DRAP1 DSC3 DSCC1 DSEL DSG2 DSG3 DSN1 DTX3L DUS2 DUSP11 DUSP14 DUSP3 DUSP7 E2F8 EAF1 EAF2 EBI3 ECE2 ECH1 EDIL3 EDN1 EEF2K EFCAB11 EFEMP1 EFNA1 EFNA5 EGR1 EHBP1 EHF EI24 EID1 EIF1AD EIF1AY EIF2AK2 EIF2B3 EIF2S3 EIF3H EIF3I EIF3K EIF4EBP2 EIF5A EIPR1 ELAPOR2 ELF1 ELF4 ELL2 ELOVL5 ELP4 EMB EMC2 EMG1 EMP1 EMP2 EMP3 ENO1 ENOPH1 ENOX2 ENPP1 EPCAM EPPK1 EPRS1 EPS8 EPSTI1 ERBIN ERCC6L EREG ERI2 ERMP1 ERVMER34-1 ESCO2 ESD ESRP1 ETNK1 ETV5 EVI5 EXO1 EXOSC2 EXOSC4 EXOSC5 EXOSC6 EXOSC8 F11R F2R FABP5 FADS3 FAF1 FAH FAM111B FAM13B FAM162A FAM171B FAM193A FAM217B FAM50A FANCL FARSB FASTKD1 FASTKD4 FBL FBLN2 FBN1 FBXO32 FBXO44 FCHSD2 FDFT1 FDPS FGD1 FGF2 FGFBP1 FGFR1 FGGY FICD FIGNL1 FILIP1L FKBP11 FKBP14 FKBP1A FKBP9 FLCN FLOT1 FN1 FNIP1 FNTA FOSL2 FOXF1 FOXRED1 FPGT FRK FRMD4B FRS2 FSD1L FST FSTL1 FTH1 FXYD3 FYCO1 G2E3 GAL GALNT14 GALNT18 GALNT3 GALNT5 GALNT7 GAN GAREM1 GART GBA1 GBP1 GBP3 GBP6 GCLC GCNT1 GEMIN2 GEMIN6 GET3 GFPT2 GGCT GGPS1 GIGYF1 GINS2 GJA1 GJB2 GJB3 GJB5 GJB6 GLA GLIPR2 GLMN GLO1 GLRX GLRX2 GLRX5 GLT8D2 GLUD1 GM2A GMNN GMPR2 GNAI2 GNG11 GNGT1 GNL2 GNL3 GNPAT GNPDA2 GNPNAT1 GNPTG GOLGA7 GOLGA8B GOLIM4 GOLM1 GOLM2 GOT1 GOT2 GPAA1 GPATCH11 GPBP1 GPCPD1 GPD2 GPN1 GPN3 GPR153 GPR22 GPR87 GPSM2 GPX2 GPX4 GPX7 GPX8 GRAMD2B GRB14 GRHL2 GRINA GRIPAP1 GRN GRPEL1 GSDME GSKIP GSR GSTK1 GSTO2 GTF2B GTF2E2 GTF2H1 GTF3C2 GTPBP10 GTSF1 GXYLT2 H1-1 H1-2 H2AC11 H2AC6 H2AC8 H2AZ1 H2BC12 H2BC21 H2BC5 H3C4 H4C3 H4C8 HACL1 HADH HAS3 HAUS1 HAUS4 HAUS5 HAUS8 HCAR2 HCCS HCFC1R1 HDAC1 HDAC9 HDDC2 HEBP2 HECTD2 HELZ2 HERC4 HERC5 HERC6 HERPUD1 HERPUD2 HEXIM1 HFE HIBCH HIF1A HILPDA HINT2 HJURP HLA-A HLA-B HLA-C HLA-DQB1 HLA-DRB1 HLA-E HLA-F HLTF HMCES HMGB2 HMGB3 HMGN5 HMMR HMOX2 HMSD HNRNPA1 HNRNPAB HNRNPF HNRNPH1 HOOK1 HOXA3 HS3ST1 HS6ST2 HSCB HSD17B11 HSD17B7 HSDL2 HSPA4L HSPB1 HTATIP2 HTRA1 HYLS1 IAH1 IARS2 ICAM1 ICMT ID2 IDH1 IER3 IFI27 IFI27L2 IFI35 IFI44 IFI44L IFI6 IFIH1 IFIT1 IFIT2 IFIT3 IFIT5 IFITM1 IFITM3 IFT56 IGBP1 IGFBP4 IL18 IL1A IL1B IL1RAPL1 IL1RN IL20RB IL24 IL32 IL6 IL6ST IL7R IMMP2L IMP4 IMPDH2 INHBA INO80D INSL6 INSR INTS12 INTS13 INTU IQANK1 IQCB1 IQGAP3 IRF1 IRF6 IRF7 ISG15 ISG20 ITGA1 ITGA3 ITGA5 ITGA6 ITGB3BP ITGB6 ITGB8 ITM2C JKAMP JPH1 JUND JUP KANK2 KANSL1 KANSL1L KARS1 KCNJ15 KCNJ2 KCNK1 KDM1A KHDC1L KHDC4 KIF20A KIF2C KIF4A KLF3 KLF5 KLF6 KLF9 KLHL13 KLHL21 KLK10 KLK6 KLK7 KLK8 KMT5A KPNA2 KRABD4 KRT14 KRT15 KRT19 KRT5 KRT6A KRT8 KRT80 KRT81 KRTCAP2 KRTCAP3 KYAT3 KYNU L1CAM LAD1 LAMA3 LAMC2 LAMP1 LARP4B LARP6 LAS1L LCAT LCP1 LDHB LDHC LDLR LETM1 LETM2 LGALS1 LGALS3BP LGALS7 LGALSL LGMN LHFPL2 LIAS LIFR LIMCH1 LIPH LITAF LIX1L LNPK LONP2 LOX LOXL2 LPAR1 LPAR3 LPIN2 LPIN3 LPXN LRATD1 LRATD2 LRIF1 LRP11 LRP8 LRR1 LRRC28 LRRC42 LRRC8B LRRCC1 LRRTM2 LSM1 LSM6 LTA4H LTV1 LUC7L LUM LURAP1L LY6D LY6E LY96 LYSMD1 MACC1 MACF1 MAD2L1 MAF MAF1 MAFF MAGED2 MAGOH MAL2 MANBAL MAP1B MAP3K1 MAP3K5 MAP7 MAPK13 MAPRE2 MARCKS MARVELD3 MAT2A MBOAT2 MBP MCEE MCM6 MCM7 MCOLN3 MCTP1 MCTS1 MDH2 MDK MDM4 ME1 ME2 MEAK7 MECOM MED19 MED23 MED27 MED28 MED8 MEGF9 MEST MET METAP1 METTL17 METTL18 METTL2A METTL2B METTL5 METTL8 MFAP5 MFHAS1 MFN2 MFSD1 MGA MIDEAS MIER1 MIMS1 MIOS MISP MKI67 MKKS MKRN1 MLF1 MLLT11 MLLT3 MLX MMD MMP1 MMP13 MMP28 MND1 MOB1A MOB1B MOB3A MORC4 MPDU1 MPP1 MPV17 MPZL2 MPZL3 MRM2 MRPL13 MRPL17 MRPL24 MRPL35 MRPL37 MRPL41 MRPL42 MRPL50 MRPS10 MRPS14 MRPS22 MRPS24 MRPS28 MRPS31 MRPS33 MRPS35 MRPS9 MRRF MRTFA MRTO4 MSMO1 MSRB3 MT1A MT1M MTA2 MTAP MTFMT MTFR2 MTHFD1 MTHFD2 MTIF2 MTIF3 MTPAP MTRF1 MTSS1 MTUS1 MVP MX1 MX2 MYBL1 MYCBP MYEOV MYNN MYO5B NABP1 NADK2 NAPA NAV2 NBEAL1 NBPF9 NCAPD2 NCAPD3 NCAPG2 NCAPH NCBP2 NDC1 NDE1 NDFIP2 NDUFA5 NDUFA9 NDUFAF4 NDUFB11 NDUFB5 NDUFS2 NECAP1 NECTIN1 NECTIN3 NECTIN4 NEDD4L NEK2 NEK3 NETO2 NEU1 NF2 NFIL3 NFIX NFKBIZ NFYB NHERF1 NHSL3 NIN NINJ1 NINL NIP7 NIPAL1 NIT2 NKX3-1 NLRC5 NME6 NMT2 NMU NNMT NOAZFP NOB1 NOCT NOG NOL7 NOP16 NOP2 NOSIP NPHP3 NPLOC4 NQO2 NR2C2AP NR6A1 NRARP NRCAM NREP NRG1 NRIP3 NRP1 NRP2 NRSN2 NSD3 NSDHL NSMCE1 NT5DC1 NT5DC2 NT5DC3 NTAQ1 NUAK1 NUDT1 NUDT12 NUDT15 NUDT19 NUDT21 NUF2 NUP155 NUP205 NUP35 NUP37 NUP50 NUP62CL NUP93 NUPR1 NXN OARD1 OAS1 OAS2 OAS3 OASL OAT ODC1 OGN OGT OLFML2A OLR1 OMA1 ORAI3 ORC1 ORC5 ORC6 OSBPL3 OSGEP OSTF1 OTUD3 OTUD7B OXA1L OXLD1 P2RX4 P4HB PABIR2 PACC1 PAFAH1B2 PAG1 PAICS PAN3 PANK2 PAPSS1 PAPSS2 PAQR7 PARD6B PARP14 PARP8 PARP9 PARPBP PARVB PATJ PBK PCCB PCDH7 PCED1A PCGF1 PCID2 PCK2 PCLAF PCMTD2 PCNA PDCD2 PDCD4 PDE4DIP PDE6D PDGFC PDHA1 PDLIM7 PDS5B PDSS2 PDZD8 PDZK1 PEF1 PER2 PERP PEX3 PFAS PFKFB4 PFKM PFN2 PGAM5 PGAP2 PGAP4 PGBD1 PGD PGGT1B PGM2 PGM2L1 PGRMC2 PHF11 PHF21A PHGDH PHYH PHYHD1 PIAS2 PIGF PIGV PIK3C3 PIK3CD PIMREG PIP4K2A PIR PKD2 PKIG PKP2 PLA2G4A PLAAT4 PLCB4 PLD3 PLEK2 PLEKHA3 PLK1 PLOD2 PLPBP PLPP4 PLPP5 PLRG1 PLSCR1 PMEPA1 PML PMP22 PMPCB PNP PNRC1 POFUT3 POGZ POLB POLD3 POLE2 POLE3 POLG2 POLK POLR1B POLR1C POLR1D POLR1E POLR1H POLR2E POLR2H POLR3G POLR3K PON2 POT1 PPIC PPID PPIH PPIL1 PPL PPM1A PPM1H PPM1K PPP1CB PPP1CC PPP1R14C PPP1R15A PPP2R1B PPP2R3C PPP2R5A PPP3CA PPP4R2 PPP6R3 PPT1 PPTC7 PQBP1 PRAF2 PRAME PRC1 PRDM1 PRDM5 PRDX1 PRIM1 PRKACB PRKCH PRMT3 PRMT5 PROCR PROM2 PROSER1 PRPF38A PRPF4 PRPS2 PRRG4 PRTFDC1 PRXL2A PRXL2C PSAT1 PSD4 PSIP1 PSMB4 PSMB5 PSMB9 PSMC2 PSMC3IP PSMD10 PSMD12 PSMG1 PSMG3 PSORS1C1 PSTPIP2 PTAFR PTBP2 PTDSS1 PTEN PTGS1 PTHLH PTPN13 PTPN4 PTPRE PTPRS PTTG1 PTX3 PUS3 PWP1 PXDC1 PXK PYGL QKI QTRT2 R3HDM2 RAB11B RAB25 RAB33B RAB38 RAB4A RAB8B RAB9A RABAC1 RABEPK RABGGTA RABGGTB RAD21 RAD51AP1 RAD52 RAN RAP2C RAPGEF2 RASEF RASSF3 RB1CC1 RBBP5 RBBP8 RBCK1 RBM18 RBM19 RBM26 RBM39 RBM47 RBM6 RBMS3 RBP1 RC3H1 RCAN3 RCC1 RCOR3 RDH11 RDM1 REEP3 RFC2 RFC3 RFC4 RFC5 RFK RFLNB RFX7 RGMB RHBDD2 RHNO1 RICTOR RIGI RIMKLB RIN2 RIOK1 RIOX2 RIPK2 RNASEH1 RNASEH2A RNASEH2C RND3 RNF128 RNF139 RNF141 RNF213 RNF24 RO60 ROS1 RPA1 RPA2 RPA3 RPE RPF2 RPL12 RPL21 RPL22 RPL5 RPL7A RPL7L1 RPP40 RPS19BP1 RPS4X RPS8 RPUSD4 RRBP1 RREB1 RRM1 RSAD2 RTL8C RTN4IP1 RTP4 RUFY2 RUVBL1 S100A14 S100A2 S100A3 S100P SAAL1 SACK1A SACK1B SACK1C SACK1D SACK1F SAMD12 SAMD4A SAMD8 SAMD9L SAMHD1 SAPCD2 SAR1A SAT2 SATB2 SAV1 SC5D SCAMP1 SCD SCD5 SCEL SCG2 SCG5 SCGB1D1 SCNN1A SCPEP1 SDC4 SDHAF3 SDHB SDHD SDR16C5 SEC14L1 SEC22B SECISBP2L SEL1L3 SELENOM SELENOT SEMA3C SEMA5A SENP5 SERPINA1 SERPINB13 SERPINB2 SERPINB5 SERPINE1 SERPINE2 SERPINF1 SESN3 SETD3 SEZ6L2 SF3A3 SFN SFXN1 SFXN3 SFXN4 SGK1 SGO1 SH2B3 SH3BGRL SH3YL1 SHISA2 SHISA5 SIAH2 SIGMAR1 SINHCAF SIRAL1 SKA1 SKA2 SKA3 SKIL SLC12A2 SLC15A2 SLC20A2 SLC22A5 SLC25A1 SLC25A17 SLC25A19 SLC25A37 SLC25A40 SLC25A45 SLC25A5 SLC29A1 SLC2A1 SLC30A4 SLC30A7 SLC35B1 SLC35F2 SLC35F5 SLC35F6 SLC37A3 SLC37A4 SLC38A2 SLC39A10 SLC39A11 SLC41A2 SLC43A3 SLC44A5 SLC48A1 SLC4A11 SLC6A15 SLC7A11 SLC7A8 SLC8A1 SLF2 SLFN12 SMAD2 SMAD3 SMC2 SMIM14 SMIM19 SMIM22 SMIM30 SMOX SMURF2 SNAI2 SNAPC5 SNCG SNF8 SNRNP40 SNRPD2 SNRPF SNUPN SNX24 SOD2 SORD SORL1 SOWAHC SOX15 SOX4 SOX7 SOX9 SP100 SP110 SPAG5 SPARC SPATA20 SPC24 SPC25 SPDYA SPDYC SPESP1 SPHK1 SPINT2 SPOCK1 SPRY2 SPTLC3 SQLE SQOR SQSTM1 SRGAP2 SRI SRPRA SRPRB SRPX SRPX2 SRSF6 SS18L2 SSBP1 SSBP2 SSRP1 ST3GAL2 ST3GAL6 ST6GALNAC2 ST7 STAP2 STAT1 STAT2 STC1 STC2 STEAP1 STEAP2 STON2 STRIP1 STRIP2 STRN3 SUCLA2 SUCLG1 SULF2 SUN1 SUN3 SUPT6H SVIP SYBU SYCP2 SYK SYNGR1 SYPL1 SYTL2 SYTL3 TACSTD2 TAF12 TAF13 TAF1A TAMM41 TAOK3 TAP1 TAPBP TATDN1 TBC1D19 TBC1D22A TBC1D24 TBC1D31 TBC1D4 TBX3 TCAIM TCEAL3 TCF4 TCN2 TCP1 TCTN2 TDP1 TENT2 TENT5A TES TFAP2C TFB1M TFB2M TFDP1 TFPI TGDS TGFA TGFB2 TGM2 THAP12 THAP5 THBS1 THOC7 THUMPD1 THYN1 TIMM10B TIMM17B TIMM21 TIMM8A TIMM9 TIMP1 TIMP2 TIPARP TIPIN TK1 TKT TLE3 TLE4 TLK1 TLN2 TLR4 TM2D3 TMA16 TMED4 TMED7 TMED8 TMEM106C TMEM128 TMEM134 TMEM154 TMEM156 TMEM161B TMEM168 TMEM18 TMEM184B TMEM186 TMEM205 TMEM216 TMEM223 TMEM242 TMEM33 TMEM40 TMEM52B TMEM54 TMEM60 TMEM67 TMEM69 TMEM98 TMPO TMPRSS11E TMPRSS4 TMSB15B TMX2 TMX4 TNC TNFAIP2 TNFAIP3 TNFRSF11B TNFRSF12A TNFRSF1A TNFRSF21 TNIK TNIP1 TNPO3 TOB1 TOMM70 TOP2A TOR1AIP2 TOX2 TP53INP1 TP63 TPD52L1 TPM1 TPPP3 TPRG1 TPX2 TRA2A TRAF3IP2 TRAPPC2 TRIM16 TRIM22 TRIM26 TRIM29 TRIM32 TRIM38 TRIM45 TRIM59 TRIM6 TRIM69 TRIM8 TRIO TRIT1 TRMT11 TRMT5 TRNAU1AP TRNT1 TRPC1 TRPM7 TRPS1 TRUB2 TSC22D2 TSC22D3 TSLIG3A TSN TSPAN1 TSPAN13 TSPAN6 TSPAN7 TSPAN8 TSPO TSPYL1 TSR1 TTC27 TTC39C TTC5 TTF2 TTI2 TTK TTLL7 TUBA1A TUBA1B TUBA1C TUBA4A TUBB2A TUBB4B TUBE1 TUBG1 TUBGCP2 TUBGCP4 TUFT1 TUT4 TWIST1 TXNDC15 TXNDC17 TXNIP TXNL4A TXNRD2 TYW2 TYW3 UBA2 UBA6 UBAC1 UBE2B UBE2L6 UBE2T UBE2W UBE2Z UBOX5 UBXN1 UCHL1 UCHL3 UGCG UMPS UNG UQCRB UQCRC2 UQCRFS1 UQCRH URI1 UROS USP1 USP11 USP18 USP22 USP9X UTP11 UTP23 VAMP5 VAMP8 VCPIP1 VDAC3 VGLL4 VIM VKORC1L1 VMP1 VPS13B VPS13C VPS53 VRK1 VSIG10 VSNL1 VTA1 WARS2 WBP2 WDHD1 WDR12 WDR3 WDR33 WDR36 WDR45 WDR54 WDR55 WDR76 WHAMM WSB1 WSB2 WTAP WWOX XAF1 XTBD1 XYLT2 YAP1 YARS1 YEATS4 YIF1A YWHAE ZBED2 ZBED5 ZBTB21 ZBTB3 ZBTB38 ZC2HC1A ZC3H15 ZC3H4 ZC3HAV1 ZC3HC1 ZDHHC4 ZEB1 ZEB2 ZFAND1 ZFC3H1 ZFHX4 ZFX ZFYVE21 ZIC2 ZMAT5 ZMYM1 ZNF146 ZNF215 ZNF232 ZNF277 ZNF284 ZNF286A ZNF410 ZNF451 ZNF468 ZNF518B ZNF567 ZNF600 ZNF670 ZNF766 ZNF827 ZNF83 ZNF880 ZNG1F ZSWIM6 ZWILCH ZWINT
